Paper: PMC5389860
Gene lists read by software from the paper's tables and supplementary files (Rummagene). Names were converted to human gene symbols, whatever the organism studied; row order is not kept.

Column: elife-20728-fig3-data1.txt--Human_orthologue
Caption: differential gene expression between sorted thyrocytes from tg-TOM and tg-BRAFV600E-TOM larvae (Figure 3B and **Figure 3—source data 1**)  Differentially expressed genes (FDR ≤ 0.05, 1.2≤ log2FC ≤−1.2) in thyrocytes sorted from tg-BRAFV600E-TOM as compared with tg-TOM in larval embryos at 5dpf.DOI: http://dx.doi.org/10.7554/eLife.20728.006
Genes (1146): CPSF4, RFNG, LMOD3, HIVEP3, MCMBP, ESYT3, CHAD, CDR2L, AK9, CPA6, EML6, VEGFC, NCALD, HOXB2, CSRP3, ABHD12B, BSCL2, ST18, THRA, MPEG1, DDX43, CA13, PSME3IP1, CHPF2, IGSF3, HSPA14, SPATA6L, MELTF, ADRB2, ABCB4, DDB2, DNLZ, IGSF11, BICDL1, ACTA2, WDR70, APCDD1L, TFE3, AMER2, LARS1, PLOD3, BAP1, KRT20, SMS, BBIP1, GRIK1, DIPK2A, MID1IP1, AQP8, SDF2L1, ITGA4, EIF2AK1, TTC8, CYC1, REXO2, NEU3, PLAG1, ALG13, ALDH1L2, ESM1, ZDHHC12, C1D, MAP3K8, IL1RAP, USP31, PPP1R3D, GALNT5, ERN2, PRKD3, CNP, HEATR5A, CRIP1, SOX5, SRD5A1, POFUT1, GLCE, C9, GLIS2, AOPEP, ARHGAP11A, NF2, IRF6, BCDIN3D, STK35, SUV39H1, MOV10L1, MGRN1, SLC20A1, CPM, AXIN2, SLC35G1, HYAL2, DTX4, TMEM163, H2BC5, ABCC10, AOX1, NANOS1, SPRED2, NXPH3, DNAH11, FBLL1, SPRY4, PLP1, ADIPOR1, TRAF3IP2, NUB1, TBX3, LOX, VSTM2B, DDX4, PLEKHM2, WDR46, EPN3, AK7, KCNN2, KIF19, ACTN2, TLCD3B, PABPN1L, MDP1, SAMD9L, ANO9, MRPL24, TDRKH, UCKL1, STX2, PTK6, BCAN, GSN, GUCY1A1, CDC42EP4, YARS1, ESS2, PTPRU, RRP9, C18orf21, CDCA3, CFD, PHYHIPL, ZDHHC23, DUSP22, HTR2C, STXBP5L, POLR3H, IFFO1, PTPRD, PFKP, ADGRF5, BBS4, TLCD2, RABGAP1L, TRIM13, EMC7, NR2C2, PHLDA2, MB, NLRP12, F5, LMF2, MLC1, IFI35, PCDHB1, GREB1L, NIBAN2, TBC1D32, MTMR9, SATB1, APBB2, NYX, HABP4, THEMIS, NXPH2, DNAJC7, SNAP25, PLIN4, TUBB4B, CHCHD6, PPARGC1B, TTC4, NEDD9, THSD7A, CDCA8, HCN2, TNFRSF14, F2, SDHA, HOXD9, VSIG8, BTBD9, PIWIL1, TRMT11, CHRNB4, DND1, BMP6, C6orf89, NIP7, RASSF6, IGFBP2, HACD3, NOC2L, NFYB, FAM184A, STOX1, B3GNT7, NUDT4, GPC5, CSPG4, PSIP1, DNAJC5G, YRDC, ADAMTS12, GALNT9, KLHL31, ARL6IP4, HCK, CTSO, MMEL1, CDK15, ELAC2, TMEM255A, KLHL36, EPS8L2, NEK3, DNAL1, CASP6, SERPINA1, KRT7, TDRD7, DCUN1D4, MMACHC, GOLPH3L, C12orf56, ZNF420, LRRC9, CRACD, GPR156, EGLN1, MYOZ2, CACNB2, COL2A1, NCAPD2, IKBKE, KLHL38, STRADA, SHTN1, ATP6V0A1, MBNL3, NGLY1, EDAR, MUC22, TDRD1, CHLSN, PDLIM4, UTP4, TTLL6, VPS72, PTPRE, ADGRB1, S100A2, CD69, ABHD6, LOXL4, PDCD2, LRRN4, PPP4C, KCNJ2, MSS51, RC3H1, SDHAF2, ARID5A, ORAI1, ATG16L2, PCYT1B, PRLR, BMPR1B, HSPD1, BCORL1, TUBGCP3, APOM, MIER1, SMPD1, QSER1, CYP2J2, OTP, KCNH5, OSGEPL1, PAX2, LIN28B, CDH26, NEURL1, RUNDC1, TNNI1, NPL, PDGFA, STK17A, DUSP12, RALY, FOXQ1, CABP5, SWT1, OPN4, CPOX, ZNF574, EPDR1, CASQ1, MAP6, GSG1L, DAO, WDFY2, MIGA2, RAPSN, HHLA2, MYADM, RNF17, RORA, KLF4, LGALS3BP, SLC39A9, LPL, WDR76, EGFR, RASL11B, NALF1, PDGFB, TSNAX, RTN2, FIG4, SLC45A2, REPIN1, LAYN, ABCD3, RADX, FASTKD2, DCAF13, KCNJ13, GPX4, GCG, AKR1B15, LRRC58, AAR2, MARVELD2, PPT2, BCL6, PAQR7, CALN1, ATF6B, RBM20, VSX2, POU4F3, SESN2, C4B, TAF1A, GMCL1, STAT3, PKM, NHP2, SPART, PZP, SEMA3G, B3GALT1, PPP1R16A, PNPLA2, HOXC13, KCNJ11, ANO7, KCNQ3, ANKRD37, GRSF1, ABCA1, SRR, CCDC9B, CCS, TDRD9, DGKH, C2, SLC25A40, PTCD1, HOXC10, ARSA, RBSN, CYP24A1, TBCC, TMEM119, PTRH1, TDRD6, TAFA1, SLC9A5, DLGAP1, RGR, NAA40, FIP1L1, HEY2, AQP1, RBM41, WDR5B, FASTKD1, HEATR3, FUT9, PSMA6, SH3YL1, APLP1, BARX2, TGM1, TESK2, SUGCT, EDC4, SHH, SGSM1, SMYD2, TRIM27, TCF7, CRHBP, ROBO2, IGFBP1, MAPK4, YME1L1, APLNR, HECA, ATF5, FLRT1, GSG1, RHCG, KCNAB2, SNX16, CD300E, PAX9, ABHD4, EGR2, APOC1, DAZ2, ANXA1, OLFM3, H2AC18, DNA2, FAAH, ARMH1, HGH1, CSF3R, JAZF1, MTMR7, SNX10, CHTOP, DPY19L2, WFIKKN1, CRP, OGFOD1, CHMP2B, PRTG, THAP11, FMN1, CCDC3, APOD, AIDA, STXBP4, CAPRIN2, PDCD6, THUMPD3, SLC24A1, STK31, TBC1D9B, CRACDL, AHNAK, NEK10, HACE1, HOXD10, MYH1, CAPN8, CCDC106, RUSC1, CHRNA6, CD200R1L, SMAD6, PRSS8, ANO8, SLCO5A1, ANPEP, METTL16, SLC6A6, MYO1C, PPAN-P2RY11, PGP, CLDND1, CORO7, SYNPO2, ELAVL2, FMO1, DKK1, MLPH, CTSE, ARRDC2, PRPF39, ZCCHC4, PCYOX1, MS4A3, JAKMIP1, ZBTB43, BTK, EDN2, ABCA7, TSPAN10, TFDP3, EMX2, DDX49, GMIP, ZNF660, LTBR, ORC2, NARF, NEFM, MYPN, RXFP2, ITGA9, SLC10A1, LHX2, HBA1, ADARB1, LRIT1, ARHGEF25, LHFPL6, BAIAP2L1, NDST4, OGT, MALT1, HMGXB3, CYLD, NUBP2, PRMT6, ZNF135, IYD, CNTN2, PGS1, CD58, FAM107A, FANCL, CSDC2, ADAD1, SMTNL2, VCAN, DGAT1, MFAP4, FLT4, PDGFC, CYB5R1, KERA, TESC, BEGAIN, MAMDC2, TOP1MT, GDF6, TNFRSF11B, LRRC61, GRWD1, KIF5A, TCIM, BGN, AMIGO1, SLC25A25, JAG2, SHC2, CFAP96, RBM44, ASZ1, BASP1, PBX1, ATP1B4, TFAP2A, GPR61, FCGBP, RTTN, PLPPR3, STC2, MRAP, HSPA1L, TP53I11, ME2, SFR1, HEATR1, FBXO32, CCT2, NTNG2, MEGF6, PIWIL2, ULK1, BRF1, FABP6, CMKLR1, RNF121, TNFRSF11A, ZFPM2, TAF1B, PPP1R14A, TPRG1, APOB, WDR74, CHL1, TSN, CYP4V2, PALS1, THBS1, MAP3K20, ADGRL2, CHEK1, SNAPC1, ALDH3A2, MC5R, SEPTIN10, NRDE2, ZBTB17, RNF152, GRK4, CILP2, TEFM, CTHRC1, WDR48, AMPH, AASDHPPT, CETN2, SST, HES1, MYO1E, PAPPA, ALDH8A1, TBC1D30, RAB33B, ACVR1B, SFRP1, LRP1B, AGXT, TGM2, VMO1, FHOD3, IL34, SLC25A2, RASL11A, RPGRIP1, ENO1, ARHGAP24, SLC7A5, SCEL, PRXL2B, SH2D3C, SCD, PCP4L1, RPH3A, FST, FBXO15, IL12RB2, COL9A3, MNX1, CMTM6, FMN2, SEMA4A, TFRC, FDX1, OCM2, IAH1, RBM12, BRPF3, ACSS2, IMPDH2, H4C16, MSX1, DCDC2B, MRPL4, GRINA, MRTO4, RAB11FIP2, CYB561A3, FGB, XKR8, ARL6IP6, RPP25, SLC16A8, C8orf34, MTHFD1L, HMMR, HEPHL1, CEACAM16, SNAPC3, TRIM37, TCP11L1, PSME3, HLA-DPB1, ELMO1, C3, GATD3, VPS51, MCM10, PPP1R14C, RANGAP1, HORMAD1, GPHN, UBE2E1, RNF150, UBR3, NDUFA10, RPUSD2, CD200, EPHX1, SCYL1, MTCL2, GFPT2, KRT23, CLDN3, SPICE1, SEL1L3, LRATD2, XPC, CACNA1A, RAD21, PDPK1, DEAF1, NTN3, LIPG, ELP1, FAM177A1, GLIS1, LCNL1, LRRTM4, VSTM4, NSMCE2, TRMT10B, TMX1, GAD2, ENPEP, MRPS34, FEM1A, AMIGO3, MEST, ZNF703, CFAP184, SYNPR, KCNH7, PCDH12, TBX6, GEMIN2, TRIM2, OLFML2B, GNAO1, METTL27, ATXN7L2, TGFB1, INSM1, NANOS3, SRBD1, CWF19L1, RERGL, ACOT2, UCP3, LYVE1, GIPC3, COX17, RAB14, ABT1, POFUT4, FKBP15, SNU13, KLHL42, LOXL2, CCL19, GALNT17, FEM1B, LMNA, AMBP, CLCN2, SLC4A1AP, DISP1, EDN3, FOXM1, MMP24, PTAFR, TIMM23, AFAP1L1, NLRP2, C5, SHMT1, SMC1B, TBC1D8B, VCAM1, EEF1A1, COX11, DTNBP1, S100A5, METAP1D, ANKRD33, UTP14A, NETO2, RADIL, F7, SERP2, KMT2C, HSPH1, DHRS12, TSPAN11, PLA2G6, SLC17A3, NOM1, WNT11, CRISP3, ECEL1, SOX4, ITM2C, MAGI2, LRRC15, ABCA4, ADGRL1, POMGNT1, ALPK3, ANKRD10, GABPB1, USP46, RAB17, CDH10, OTUD7A, MDH1B, CFAP43, PRKRIP1, SLC2A2, IQCC, NIT2, NLGN3, XIRP1, MYBL1, HOXC12, SEZ6, THBS4, P4HA1, AQP9, LNPK, EFEMP2, AGAP2, WIF1, TRAP1, AKAP1, SLC6A17, NPRL2, CHST7, FSTL4, THBS2, AFG1L, FBXW2, PHF20, ITPK1, FAXC, PLCB1, PAFAH1B3, TNFRSF1B, PARP15, COL9A2, LIM2, PDXK, TSPAN33, MUC5B, PLD6, ATP13A3, RFX2, PAPPA2, PIK3R5, HRC, FETUB, TTYH2, HERC4, RDH11, TMPO, TMEM108, TMEM245, KIF13A, NSUN5, PCLO, NSUN3, CDK1, ISL2, EMG1, C19orf12, SERBP1, IL7R, HOXA6, SNRNP40, HSPA1A, CYBC1, TSPO2, ZNHIT6, TRIM66, C7, ZFYVE19, PXDC1, MTBP, VEZF1, PPP1R3C, TUBA3C, UPRT, ACSS1, HSPA8, MYH11, NOL12, NOXO1, MSX2, GPN1, SNCG, MMP9, TDRD15, KIF3C, ANTXR1, PRELID3A, HMBOX1, TATDN2, KIF26B, FILIP1, NSUN4, CADPS2, NELFA, MMS22L, NIFK, SAMD5, KDM7A, RAB3IP, PAXBP1, SLC35D2, COA1, CHRM4, HSPBP1, EVPL, MYOM2, ABCA12, CARS1, ALDOC, LONRF1, DLG4, LYZL4, RBM15B, CXCL12, CDC14A, UBE2D4, RORB, VPS45, CEP152, NPM2, IL20RB, WAS, MYO18B, TTLL4, CEP250, SLC25A37, FAM124B, BAIAP3, CLDN15, NKD1, VGLL1, SPAM1, NAT2, TRPA1, ETNK1, HOXD12, CA4, CYGB, PUS3, TBC1D20, CPLX2, TRIM69, RECQL, ST6GAL1, WDR31, STARD10, MSRA, ITGB1BP2, PITPNA, ADGRG2, TNNC1, PTGER2, FN1, LRRC4B, ITLN2, PCDH18, DYNLL1, SLC16A3, SDK2, SLC50A1, CD74, TMED1, CCDC85A, TRAK1, SOBP, DNAJC19, EEPD1, SLC45A4, ADORA2B, RAPGEF5, IGFBP6, PKHD1L1, SC5D, CDH5, LZTFL1, HAO1, MEIG1, MED20, FAM180A, TIPRL, TSPAN7, RASD1, OBSL1, IL16, SLC6A8, MMP3, UCK2, RRM2B, CAPN1, MSTN, ATP10B, LYPLAL1, ITGB8, SLC29A1, ZNF384, TARS1, HMOX1, CHRM5, TRIM63, ISCA1, ZNF185, PRMT9, ARHGEF3, MRTFB, TYRP1, CILP, HSPB1, FASN, PRG4, LRP8, STMN2, G3BP2, SCNM1, MGMT, NPC1L1, HOPX, MYRF, HS6ST1, SUSD3, GDI1, DMRT1, VRK2, BSN, ZNF385D, TMEM38B, PARPBP, EFCC1, DNAJC13, HEBP2, AGR3, EPS8L1, HIVEP2, ACOD1, HSPA4, CYP2W1, FGF13, DHX57, UBALD1, MIDEAS, PIDD1, DOCK4, CETP, SKA3, NRXN1, AFDN, SLC12A5, WBP2, COL9A1, CEP78, CPNE4, THAP4, MFN1, OLFM1, ACAN, TRIM35, POLR3GL, UIMC1, SEPSECS, TWIST2, RASGRF1, EOGT, FTH1, TPRKB, FRRS1, CERT1, FBP2, BAMBI, ACOT6, SLC16A9, ELN, ABCC8, BNC1, COCH, EGR1, SLC67A1, CYP3A5, HBE1, SLC16A6, GRIN2D, COL15A1, NWD1, INPPL1, TGS1, PPL, ZNF22, PARP1, STEAP4, TTC39A, PRELP, SEMA5A, XRCC1, CXCL14, NKX2-1, DUSP10, DNAJA4, NT5DC4, SEMA4B, DPYD, PER2, VWA5B2, SKOR1, NOTCH3, PEX1, CISH, STMN1, PTGS2, CRY1, DLX5, STAP2, PTPRJ, PGLYRP2, HAUS5, BCL6B, KIF4B, DTL, LRFN4, ANAPC2, ANKRD9, EPB41, KCNQ5, MYH7B, PLCD3, UTP3, NOD1, ANAPC4, HYDIN, ODF2, PM20D1

Column: elife-20728-fig6-data2.txt--K
Caption: tissue; a set of 58 genes (blue, FDR ≤ 1 × 10−6, FC ≤1.5, (**Figure 6—source data 2**)  BRAFV600E downregulated genes (n = 58 genes; FDR ≤ 1×10−6, log2FC ≤1.5) identified in adult thyroid carcinomas.DOI: http://dx.doi.org/10.7554/eLife.20728.012
Genes (47): ERMAP, IFIT1B, TBCE, PCMTD1, GRB7, MSH4, CD300C, PDK2, ZNF395, CTH, PRPF39, HSF2, RAP1GAP2, UBALD1, FBXO25, NR1D1, OCA2, TWIST1, PER1, CYP2J2, NOXO1, BNIP3, CYBC1, PCMTD2, PTCHD3, HARBI1, RNF11, DEDD2, CPT1B, BTN1A1, KCNIP2, CSNK1A1, CPAP, HBP1, HECA, ITGAX, RABGAP1, ACTA1, TRIM62, TCP11, DDB2, PER3, PIK3IP1, ANG, TP53INP1, FBXO32, KRT20

Column: elife-20728-fig7-data1.txt--T
Caption: 1657 transcription factors to identify enrichment with genes induced by BRAFV600E expression in larvae (**Figure 7—source data 1**)  BRAFV600E upregulated genes (n = 85 genes; FDR ≤ 0.01, FC ≥ 1.5) identified in larval thyrocytes.DOI: http://dx.doi.org/10.7554/eLife.20728.014
Genes (76): NANOS1, SCYL1, THAP4, RABGAP1L, PRKD3, KRT23, CAPN8, NWD1, DISP1, ARSA, TG, NFYB, ITLN2, BNC1, SPRED2, EDN2, WAS, AGR3, CFD, CYP3A5, CP, DKK1, SDK2, HOXD12, EGR1, TCP11L1, CHCHD6, KCNJ13, S100A2, JAZF1, THBS4, EVPL, ABCB4, SCEL, VEZF1, SLC16A9, SKA3, VCAN, AFAP1L1, SC5D, AFG1L, DNAJC7, DLX5, LHX2, ZNF660, SEPSECS, LRRC15, THAP11, CHL1, STARD10, WNT11, GPX4, H2BC5, ADGRB1, BCL6B, KCNN2, PAX2, CRIP1, GLCE, ESYT3, ANXA1, AHNAK, NPRL2, CNP, KIF4B, CRHBP, PAX9, ODF2, NLRP12, IL16, PPL, PIK3R5, KCNQ5, CDCA8, RFNG, RASSF6

Column: elife-20728-fig6-data1.txt--Human_orthologue
Caption: tissue isolated from tg-TOM zebrafish and carcinomas isolated from tg-BRAFV600E-TOM animals (Figure 6B and **Figure 6—source data 1**)  Differentially expressed genes (FDR ≤ 0.05, 1.2≤ log2FC ≤−1.2) in thyroid carcinomas isolated from adult tg-BRAFV600E-TOM zebrafish as compared with thyroid tissue from adult tg-TOM zebrafish.DOI: http://dx.doi.org/10.7554/eLife.20728.011
Genes (539): FKBP9, FMO2, CREM, CYBC1, PIK3IP1, PDSS1, CANT1, FBXO32, KLHL42, COL28A1, CXCR5, DCP2, SPMIP2, PPFIBP1, CCDC134, SLC10A4, PLA2G4B, DPYSL5, CD28, FOXF2, PDXK, DHRS13, ATAD3C, MARK3, PDHA2, SHISA3, G3BP1, NHERF2, MSRA, RBBP4, PSMB6, TNFAIP2, TIMM10, TXNIP, PCYT2, ANKRD65, TRIM40, PSMB10, POLR2H, PHGDH, APBB2, AGO1, TUBB, ZYG11B, ENTREP2, PCMTD1, ABCA4, BNIP3, HBP1, CNIH1, TUBA1B, AKAP13, GPRC6A, GNG2, ALKBH6, METTL2A, METTL21C, CCR8, CNTRL, TNFRSF18, ERMAP, PYGL, MALRD1, TNFRSF14, KLHL6, TFRC, SACS, SAT2, ME2, ARHGEF9, FZD5, MLLT3, EXTL3, SNRPG, HSPA12B, ITGA6, SNU13, FKBP5, CYB561D2, HELLS, MIDN, CD109, TRIM35, CPAP, ADAMTS1, TPO, IGFBP1, KDELR3, UBXN1, POMK, SP2, COX5A, TAP2, PSMB8, GOLT1B, SYN2, DYNLL1, GDI1, KERA, GCLM, CFAP61, SLC16A9, PRMT5, FMO1, CYSLTR1, LYVE1, NPAS2, EFNA2, ALG2, RAP1GAP2, HMGCR, FGFBP1, MORN4, GRM1, DUOX1, ADAMTS9, ABCE1, RAC1, KLHL24, RCCD1, MACROH2A2, HEATR1, UNC13A, SOCS7, GSG1L, ELOVL2, NR1D2, MUC7, CWF19L2, ZNF135, AIFM3, SLAIN1, MXRA5, SLC8B1, FOXO1, CBARP, TRIM17, CAPN7, B3GAT3, NOX1, CIITA, SYT4, GDPD1, SQLE, CNP, EGR3, KLF4, CROT, PPP1R27, CCDC3, UNCX, FBXO25, CALML4, MTX3, MS4A14, ALDH1L2, NFE2L3, S100A1, HECA, GTF2H1, CSTB, MFAP4, AQP4, NOXO1, PRMT2IP, SMYD1, MCM3, SOD3, ARHGAP22, SLC22A23, BZW1, PSMB9, GLS2, SERPINE3, CDCA7, EIF4E, ACP6, CNN1, IGF2BP3, CSDE1, EGLN3, SFXN1, TSFM, MIDEAS, RABGAP1L, CD300C, YPEL1, DDX43, ZACN, DSG3, GIMAP8, NLRP12, CDK8, SLC3A2, NR1D1, IFIT5, NKIRAS2, BTNL2, MGST2, NUDT18, KCNIP2, SPOCK2, CPLANE1, ELF3, ABHD3, RIMS1, PDK2, VGLL4, TRIM46, SMARCAL1, CREBRF, GINS2, ST3GAL1, LCTL, SP8, PLEKHF1, VWA7, GPATCH4, TMEM237, TP53INP1, KATNIP, RASSF10, TCAF2, HMX3, CYP2J2, ASB15, NNMT, RTN4RL2, MGA, TRIM62, ODC1, FASN, GPR161, NR4A3, TH, AKAP12, SLC25A25, SLC7A1, OXGR1, NUB1, PPRC1, GSTP1, TMEM26, PRKRA, SMARCA5, H2BC5, SH2D3C, KRT20, KLHL14, CDKN1C, PGP, RAB14, PRMT1, DTX3, ECRG4, ASNS, FLVCR1, SAMD1, ARL4A, SLC25A32, AQP12A, HSPB3, EPHA4, LDLR, SULT1B1, ATP8B3, FOSL2, PSME3, P2RX7, KLF11, RCN1, USHBP1, KIDINS220, HARBI1, IL17RA, SMYD5, ANXA2, CSNK1A1, NOP58, PRELID3B, CYSLTR2, SCYL1, PTCHD3, EXOSC6, CFAP210, SPAG9, JAM2, CHCHD4, CYP24A1, STC1, PPP4C, PER1, CYB5B, HIVEP3, GFUS, RUVBL2, CNPY2, NEDD9, BBOX1, RHCG, BHLHE40, CDKN1A, TCP11L2, RNF182, P3H1, CTH, FBXO33, OLFM2, GGT1, B3GNT3, ZNF346, PNP, CPT1B, DNAJC21, TWIST1, PLAAT4, MICB, TRIM63, DHRS7B, PCMTD2, KRT23, RALA, E2F2, VIP, RNF11, ETF1, CCDC125, UBALD1, LONRF1, RRM2B, DEDD2, HLA-E, UQCRFS1, KYAT3, REM2, GREM2, KCNQ5, SRM, ARL5C, MANF, CSAD, SHH, DNAJC7, ATG9A, NOS2, NLRP6, SMARCAD1, ABCA1, CCL15, THOC6, AFAP1L1, TOP1, NOCT, EFR3A, MIPOL1, GLUL, TXNDC12, CIT, TMEM79, PIPOX, TUBA1A, KLF16, FLOT1, PPIL3, MYH7, TRIM27, FBXL3, SCAI, CSPP1, ERRFI1, EIF4EBP3, MUL1, CRABP2, CRB1, KLF9, HSF2, LTAP1, MCMBP, CARM1, GREM1, GPR35, PLPP6, EPOR, PLAAT5, ACAT2, GRB7, RRS1, LPIN1, CARTPT, EEF2, MCM4, DHRS11, RBM48, POPDC1, FEZ1, CERS4, DTHD1, NMRK2, EIF4A1, SIGLEC14, MCM6, NAT16, SPTSSA, LPCAT4, PARP1, CA4, ZNF660, SUMO3, ZNF326, RGS2, GSK3B, RETREG1, PHYHIPL, APEX2, MMS22L, ABCF3, ATG14, MTCL2, NFIL3, KDM6B, FAH, TP53BP2, LIPG, PFKFB4, NALF2, DBP, GJB4, TBL2, ITGAX, SLC24A5, HPDL, MCM2, CHCHD5, C8orf74, LRWD1, TTC39A, ACTA1, MPV17L2, HSPD1, TBCEL, LRRC38, SAE1, RTEL1, GPR180, SNIP1, CCL2, NPM1, KY, TPGS2, ABCB4, YPEL2, GGTLC3, CD163L1, FGFR1, FRMD3, MYBPH, SLC5A6, PROX2, MSH4, PUS7L, MCM5, USP2, C21orf58, FBN3, SLC8A2, HSPA1A, DNAJB5, PTRH1, SLC5A7, NAB1, HSPA4, SEZ6L2, CBS, RCC1, MATN3, KLHL30, SLC16A6, EFCAB11, FBF1, ASPA, UBE2QL1, ZNF395, ATCAY, FOSL1, AHDC1, NAT8, ETNK2, AGBL5, MFSD2A, CFAP70, RPH3A, EBF4, HSP90AA1, KLHL38, AVPR1A, PARP11, PRMT6, NME1-NME2, PAPSS1, CARD8, HSPA1L, CAMSAP1, MAPK4, CABP2, ITGA7, INTS5, IFIT1B, HLF, GAS2, COLGALT1, ABCF2, PLEKHS1, LRRC18, AZI2, THAP11, UBALD2, RBM22, NCAN, ZGPAT, YARS1, CYP3A4, ELOVL1, ANG, DUSP5, PPP1R3D, EMC4, SGK1, AP1M2, DKC1, CSTF2, CD79B, DDB2, PRPF39, ACOT1, TNNT2, LARS1, B4GALNT3, IFI27L2, PER3
